Gene lists read by software from the paper's tables and supplementary files (Rummagene). Names were converted to human gene symbols, whatever the organism studied; row order is not kept.

Genes (12): KRT9 RPS27A KRT84 KRT10 KRT1 KRT15 KRT86 KRT2 ALB KRT33A KRT31 KRT36
Column: id6c00062_si_002.xlsx-Contaminants_list-Unnamed_2

Genes (9): KRT10 KRT15 ALDOA KRT2 KRT84 KRT1 KRT9 ALB RPS27A
Column: id6c00062_si_003.xlsx-Contaminants_list-Unnamed_2

Paper: PMC13776769
